Paper: PMC11282642
Source: Rummagene, which extracts columns of genes from supplementary tables. Genes are given as human symbols even where the study used another organism, and not in the table's order.

Column: 13293_2024_635_MOESM4_ESM.xlsx-Sheet_1-node1
Genes (19): B2M BAG3 C1QA C1QB C3 COL4A1 CXCL2 FPR1 GIMAP7 GINS4 HLA-DMA HSPA1A IFITM2 IGSF6 INPP5D ITGB2 JAG1 MNDA MS4A6A

Column: 13293_2024_635_MOESM4_ESM.xlsx-Sheet_1-node2
Genes (16): C1QB COL4A2 CXCL8 GIMAP8 HFE HLA-DRB1 HSPA1A HSPA1B IFITM3 IGSF6 NOTCH2 POLE PTPRC SHC1 TYROBP VSIG4

Column: 13293_2024_635_MOESM6_ESM.xlsx-Sheet_1-TF
Genes (171): AHR AR ARID2 ARNT ASCL1 ATF3 ATF7 BACH1 BACH2 BATF BCL11A BCL6 BHLHE40 CEBPA CEBPB CEBPG CLOCK CREB1 CREB3 CREM CTCF CTCFL CUX1 DUX4 E2F1 E2F4 E2F6 E2F7 EBF1 EGR1 ELF1 ELF3 ELK1 ESR1 ESRRA ETS1 ETS2 ETV1 FOS FOXA1 FOXJ2 FOXK2 FOXM1 FOXO1 FOXO3 FOXP1 FOXP2 GABPA GATA2 GATA3 GATA6 GFI1B GRHL2 HBP1 HIF1A HMBOX1 HNF1B HNF4A HNF4G HOXB13 IKZF1 IRF1 IRF2 IRF3 IRF4 JUN JUNB KLF1 KLF13 KLF5 KLF6 KLF9 LYL1 MAF MAFB MAFF MAFG MAFK MAX MAZ MBD1 MBD2 MEF2A MEF2B MEF2C MEIS1 MEIS2 MITF MNT MXI1 MYB MYBL2 MYC MYOD1 NANOG NEUROD1 NFATC1 NFE2 NFE2L1 NFIC NFKB1 NFYB NR2C2 NR2F1 NR2F6 NR4A1 NR5A2 NRF1 ONECUT1 PAX5 PBX2 PBX3 PDX1 PKNOX1 POU2F1 POU4F2 POU5F1 PPARA PPARG PRDM1 PRDM14 PROX1 RARA RBPJ RELA RFX1 RUNX2 SIX2 SIX5 SMAD3 SMAD4 SNAI2 SNAPC4 SOX11 SOX13 SOX6 SP1 SP3 SP4 SPI1 SPIB STAT1 STAT2 STAT3 TBP TBX21 TCF12 TCF4 TCF7 TEAD1 TEAD2 TEAD4 TFAP2A TFAP4 THAP1 THAP11 TP53 TP73 USF1 USF2 WT1 YY1 ZBTB7A ZEB2 ZFX ZKSCAN1 ZNF143 ZNF263 ZNF384 ZNF639 ZNF740

Column: 13293_2024_635_MOESM10_ESM.xlsx-Sheet_1-node1
Genes (52): ACVR1 AHSA1 AKAP5 ATF2 ATP6V1C1 CACNA1D CCNA2 CCNB2 CCT8 CDON CHORDC1 CNOT2 COP1 CSTF3 FKBP4 FLRT2 GABRA1 GRM1 GTF2H2C H3C2 H3C3 H4C2 H4C3 H4C4 HELLS HIBCH HSPA4L HSPE1-MOB4 HSPH1 ISY1-RAB43 KLRC1 KLRC2 LIN7C MAP2K4 MOB4 MRPL18 MRPL50 MRPS28 MRPS30 MRPS6 NAA16 NCOA2 PTGES3 PTTG1 RBFOX1 SCN2A SHCBP1 SNRPF STIP1 SYT1 TRAF6 UBE2B

Column: 13293_2024_635_MOESM10_ESM.xlsx-Sheet_1-node2
Genes (53): ATP6V1H CACNB2 CCNB2 CNOT6L DHH FOSL2 GABRB2 GABRG2 GRM5 H3C3 H4C2 H4C3 H4C4 H4C6 HELLS HSPA4L HSPH1 KLRD1 KNSTRN MAPK10 MLLT3 MNAT1 MOB4 MRPL50 MRPS28 MRPS30 MRPS6 NAA50 NR5A1 PAPOLA PPP3CA PRKACB PTGES3 PTTG1 RBM24 RPS23 SACK1D SCN3A SHCBP1 SLBP SMAD1 SNRPF STIP1 SUGT1 SYT4 TCP1 TRIB3 TTK TXNL4B UBE2D1 UBE2D3 UNC5D ZCWPW2

Column: 13293_2024_635_MOESM11_ESM.xlsx-Sheet_1-node1
Genes (45): ADAP2 AGMO ATF3 BTG2 CCT6B CD53 CD74 CDH23 CHTF18 CMTM5 COL5A1 COL9A2 CREB5 CSF1R CSF2RB CYTH4 DOCK1 DOCK2 DOCK5 EGR1 FCER1G FCGR2A FGFR2 FOS FYB1 GBP1 GIMAP4 GINS3 GPR183 HCK ICAM1 IL13RA1 IL1A IL4R LAPTM5 LCP2 LRMDA LRRC32 MAG NR1D1 OPALIN PLCG1 PLEK POLR2F TF

Column: 13293_2024_635_MOESM11_ESM.xlsx-Sheet_1-node2
Genes (42): BTG2 CH25H CLTCL1 COL9A3 CSF1R DDX11 ELMO1 EVI2B FAXDC2 FGL2 FOS FOSB GBP5 GIMAP8 GLTP HLA-DRB5 IGSF6 IL1B IL3RA IL4R ITGAL LAPTM5 LCP2 MCM5 MMP2 MNDA OPALIN PLCB2 PLCG1 PLEK POLR2J2 RGS1 SAMD9L SNRNP70 SPI1 STAT6 SYK TFRC TGFB1 TMEM235 USH1C ZFP36

Column: 13293_2024_635_MOESM13_ESM.xlsx-Sheet_1-TF
Genes (155): AHR AR ARID2 ARNT ASCL1 ATF3 BACH2 BATF BCL11A BCL6 BHLHE40 CEBPA CEBPB CEBPG CLOCK CREB1 CREM CTCF CTCFL CUX1 DUX4 E2F1 E2F4 E2F6 EBF1 EGR1 ELF1 ELF3 ELK1 ESR1 ESRRA ETS1 ETV1 FOS FOXJ2 FOXK2 FOXM1 FOXO1 FOXO3 FOXP1 FOXP2 GABPA GATA2 GATA3 GATA6 GFI1B GRHL2 HBP1 HIF1A HMBOX1 HNF1B HNF4A HNF4G HOXB13 IKZF1 IRF2 IRF3 IRF4 JUN JUNB KLF1 KLF13 KLF5 KLF6 KLF9 LYL1 MAF MAFB MAFF MAFG MAFK MAX MAZ MBD1 MBD2 MEF2A MEF2B MEF2C MEIS1 MEIS2 MITF MNT MXI1 MYBL2 MYC MYOD1 NANOG NEUROD1 NFATC1 NFE2 NFE2L1 NFKB1 NFYB NR2C2 NR2F1 NR2F6 NR4A1 NR5A2 NRF1 ONECUT1 PAX5 PBX2 PBX3 PDX1 PKNOX1 POU4F2 POU5F1 PPARG PRDM1 PRDM14 PROX1 RBPJ RELA RFX1 RUNX2 SIX2 SNAI2 SNAPC4 SOX11 SOX13 SOX6 SP1 SP3 SP4 SPI1 SPIB STAT1 STAT2 STAT3 TBP TBX21 TCF12 TCF4 TCF7 TEAD1 TEAD2 TEAD4 TFAP2A TFAP4 THAP1 THAP11 TP53 TP73 USF1 WT1 YY1 ZBTB7A ZEB2 ZFX ZKSCAN1 ZNF143 ZNF263 ZNF384 ZNF639 ZNF740
